Paper: PMC3583453
Gene lists read by software from the paper's tables and supplementary files (Rummagene). Names were converted to human gene symbols, whatever the organism studied; row order is not kept.

Column: supp_3.3.451_TableS1.xls-disGE10_Genes_GOTerms_Diseases-Table_S1_Genomic_coordinates_motifs_length_and_gene_description_for_exonic_mature_dinucleotide_microsatellites
Caption: Supporting Information
Genes (365): MYADM, TIMM10, C1S, TOP3B, AFDN, MECOM, FASLG, ZNF695, MVB12B, RREB1, SMAGP, SHOX2, TNIP3, APP, FHL2, EIF2B4, ANO3, FAM78B, GDF6, CLCN3, XRCC1, XPO1, PCBD2, GTPBP1, STRC, FAM180B, CPA4, CACFD1, RALGAPB, KLHL32, INKA2, SCGB2B2, AFF3, PHLPP2, MATCAP1, SNX24, MCM8, PYHIN1, CDH19, MPEG1, CBX3, PPP1R21, SLITRK3, PCDHB16, DDX55, ZC3H12D, CTNNA1, FAM117B, HMGA2, COX17, PTP4A2, JAK2, ALDH4A1, ST8SIA1, SRD5A3, CCDC32, CREB3L2, GREB1, PTGES, CACNA1C, KANSL1, MUC15, HYCC2, GABRA2, REEP5, HPS3, FOXP2, TMEM130, DRG1, INSYN1, BAZ2A, SPATA2, SRP19, GIMAP1, CTLA4, TIPRL, HEMGN, SLC25A44, KCNQ3, BCL2L14, TFAP4, SEMA6D, POFUT3, NOS1, RDX, FNBP1, KCNQ5, INHBA, SH3TC2, STAT6, CPPED1, SBK1, PLCL1, RIMS1, RORA, PIWIL3, NF1, GLYR1, EVI5, FAM167A, ETS1, UNC5B, WT1, ZNF516, CAMK2N1, MNT, KCNIP4, ANO2, GNAI1, RC3H1, FGF9, ZNF331, NCDN, NKTR, OAS3, LIMD1, ANKRD44, IFFO2, CDKN2B, CDH26, FLT1, NECAB1, ADCY9, LSM14A, HOOK1, CYLC2, SLC25A27, AP5Z1, AFF1, PPARGC1A, ZNF618, ZNF221, SENP3, IGF2R, LRRTM2, PAK6, ETF1, ST8SIA3, VAX1, BRD10, SYNPO2L, DNAJC6, CAPN13, CDH6, MMS22L, TMEM79, STAT5B, WDR3, SMIM15, EIF4ENIF1, PARN, RPH3A, SACK1C, TMPRSS13, TBX4, USP6NL, PKNOX2, C21orf91, SLC1A5, ZC3H6, LYRM7, GRIA4, MOBP, ZNF670, NMNAT2, REEP3, ANKRD42, IL5RA, MMRN2, KSR2, EP300, SYT1, NLRP11, KCNJ10, CNOT6, IMPG2, SMOX, SERBP1, DOK6, SPAG17, MTAP, POLR1G, PLIN5, GFRA1, ETV4, LHFPL6, MLLT6, PRTG, CACNB4, NOL12, ABCB1, NLK, POPDC1, NR2E1, NPLOC4, PTPN14, FOXN3, CKMT1A, GLP1R, KCNK10, AGAP9, SLC31A1, AMOTL1, NAV1, MRE11, SMCO4, CDK12, DPYSL5, GDPD5, ADAT2, MACC1, ELOF1, BTBD9, ASL, KIAA1549L, PLEKHA2, ZSWIM1, FAM216B, ATMIN, ARHGAP35, KATNAL1, DCAKD, CD36, SRRM4, PPP2R5E, AMY2B, RUNDC3B, CCDC146, DENND2C, PRKAG1, GLCCI1, CEMIP2, KLKB1, PTPRJ, AKAP11, TNS4, SPATA6, PDE3A, MBNL1, RABGAP1, CNOT3, SLC9A5, CDC26, MAP2, CARNS1, CPAMD8, TLE1, EOGT, PPFIBP2, DNAJC15, SLC24A4, SCAF8, MGRN1, IRAK1BP1, CEP295, LCLAT1, GGA2, KIAA0319, ZC3H12C, VSNL1, TET2, FLI1, TRIOBP, PHACTR2, MYSM1, CHRNB4, ITGA11, ADAMTSL2, CSDC2, LPIN2, MS4A2, ABLIM1, PPIP5K1, TBC1D13, NRXN1, BDH1, PTPN3, ATP9A, KIF1B, ELMO2, GLI2, FOXK1, C10orf71, SPTA1, SRGAP1, ZNF230, RAB3IP, BACH1, FAM163A, RAB3B, LRP6, RD3, E2F2, PPARA, EHD3, RABGAP1L, QSOX2, PLIN2, NDUFS2, P3H2, CREB5, CDK6, PIGS, ASPRV1, DACT3, GID4, PKNOX1, FBRSL1, PLXNA4, BACH2, CASC3, TRIM13, MBTD1, TNS1, MGAT5, ERC1, ZEB1, PPP2R1B, RAB13, MSR1, G3BP1, BTLA, TMEM132B, RAPGEFL1, CDC50B, SP1, BIRC6, CRLS1, ANO8, GLMP, BMP8A, DAZAP2, SNX2, ARMC9, IGF1, CP, RTN4RL1, ADCYAP1, TREML2, MKLN1, ZNF283, STRN, SAMD9L, UBN2, PRKCB, ZNF225, PPIC, KCNIP3, BCAR3, DMAC2, ACSBG2, SNAP29, CYP4V2, VAPB, ERCC1, HOXD10, ADCYAP1R1, CLASP1, LDB3, KIF5C, SLC30A3, EXOSC10, CACNG8, TNFRSF21, UBLCP1
